Paper: PMC7149630
Gene lists read by software from the paper's tables and supplementary files (Rummagene). Names were converted to human gene symbols, whatever the organism studied; row order is not kept.

Column: main.nxml--Cytokine
Genes (19): CCL25, CCL2, CCL19, CCL21, CXCL9, IL4, CXCL3, IL6, IGF1, IL2, CXCL5, CXCL14, CXCL2, IL18, CXCL12, CCL5, IL10, CCL28, EGF
